Source: Rummagene, which extracts columns of genes from supplementary tables. Genes are given as human symbols even where the study used another organism, and not in the table's order.

Genes (643): TMEM26, SLC35F3, RIOK1, TLE3, TFAP2E, PIK3CD, TOMM20, SPINK5, IGF1R, TPST1, CD226, SLC35D3, CCNA1, VSTM2A, ITGB5, NCKAP5, KBTBD11, HS6ST2, LAMP5, DCAF4, ABCD1, MAPK15, METRNL, PWWP3A, FOSL2, VGF, SGK1, CRYM, PRSS12, FGF14, VIM, CMKLR1, SAMD11, TCF7, CNTN4, RIPOR3, ODC1, TNFRSF21, GBX2, KCNH1, IGFBP5, BRSK2, PEG10, PTPRU, SEMA3C, EFR3A, CD9, STUM, ENC1, FRMD6, LDLRAD4, CNP, LHFPL2, NNAT, EPHA10, GPR19, LNPK, CGN, TBC1D30, ANKRD18A, FAM222A, SERTM1, NSG2, CCN1, PAPPA2, PTPRG, HIC1, SCG2, LRRN1, TUBB, RAB27B, FAM89A, PEAR1, DLK1, GPR35, FBXO32, FJX1, AHNAK, PBX1, GALNT13, ARHGAP20, HTR1E, BNIP3, ANK2, SLC6A17, COP1, DQX1, NEBL, KRT7, BTG2, NAV2, TXK, PPP1R3B, WNT5B, UNC5A, PPP1R1B, LRRN3, SNAI2, INHBA, RPS6KA2, IGDCC4, SEMA6D, DCX, SMAD3, RAMP1, CYP26B1, SPATA13, KCNMA1, RELN, COL26A1, CHST11, MYLK2, AK5, SKAP2, NOMO3, RGS8, MAP3K21, SKIDA1, ALDOA, SFMBT2, JUNB, HSP90AB1, PCDH1, DUSP7, LMO1, DUSP16, RDH10, SSTR2, DACT3, MMP15, IGSF11, CRACDL, EML6, DHRS3, TLN2, PTPRH, CEP44, RET, EDEM1, SH3TC1, NEDD9, HSPA8, EXOC6B, PCSK6, ETS1, NCOA7, DCAF16, CDHR1, GRIN1, PCDH10, SDC2, FLNB, BRINP1, PTPRK, PSD3, GPR22, KIZ, BHLHE40, LMO4, TMSB4X, GRM8, BAALC, RAP2A, SCN9A, SEPTIN3, HSP90AA1, SKIL, SOCS6, TMEM215, ACTB, PPARD, DYSF, SULF2, SLC7A2, HOXD8, SIX3, EPHB3, SLC6A15, ASIC4, ALDOC, CNTN1, ADCYAP1R1, SEZ6L, NECAB2, WSCD2, EYA1, FAT3, ELMOD1, ATP11A, PLXNA4, TBC1D4, STAC, IGF2, BDKRB2, DPP10, KIT, ARHGAP28, ENO1, PRCP, PDK1, SBDS, EGLN1, MYBBP1A, HTR2B, HIVEP2, ADAMTS1, ATP7A, DCC, TMEM132B, GRIA2, ADD3, TOX, DIO3, POU3F3, SYT7, GRIP2, TACC2, LEPR, PDZD2, GPC3, SPOCK1, PPFIBP1, EFNB2, DRGX, ITGA1, TNR, HOXD1, BZW2, LINGO4, CDH24, ATP6V0A2, CYRIA, GLYATL2, DAPL1, ZAR1, TNFRSF19, QPRT, DUSP6, SYNJ2, TLX2, GALNT6, CHGB, TLE4, NPIPB11, LDHA, UBE2QL1, SRRM4, RAI14, NRP1, NCOR2, DKK2, GDF15, PLEKHA2, LGR5, AGRN, EHBP1L1, PLEKHA6, COLQ, HNRNPDL, RAB3IL1, GNG8, JAKMIP1, SLC4A8, ASL, KCNH6, SOX11, PLK2, HEY1, SH2B3, GPRC5A, TFAP2B, MINDY2, IGSF21, BEGAIN, LONRF2, PI15, SLC37A3, TPI1, MFAP4, FRMD4A, CBFA2T2, TWNK, SIPA1, MCC, CYP26A1, CPED1, STMN2, SLC41A2, PKM, MID1, HOXD10, NEIL2, CNTNAP4, AQP1, NTRK2, RNPEP, HOXD3, ZNF385D, NCOA3, VPS13D, THSD4, PPM1L, P4HA1, ADAMTS14, DUSP5, GDF7, TMIGD2, PTGIR, MLLT3, ABCC8, TP53INP2, NFE2L3, BCL7A, GLCCI1, PHOX2B, DOK4, PPFIA4, MYADM, POU2AF3, ECEL1, NR4A3, SEMA6A, FOXO3, KITLG, ANGPTL4, RARA, SLC30A4, HOXD9, ALKBH8, ZDHHC11B, CDKN1C, CALM2, EPAS1, LAMA3, TAGLN, PLD6, PGM1, BOC, MID1IP1, FDX1, PRKCH, CHRM2, THSD7A, TMEM100, MYO7A, CDKN1B, RGS4, F2R, OSBPL8, KAT6B, TGM2, KCNQ2, UNC5D, HIF1A, DAND5, HOXC5, NR1D2, CTSH, GCOM1, EGR1, SHB, DISP3, RBFOX1, MDGA1, CDK5R2, CRCP, SLITRK6, EMILIN3, NPY, NOS1, CPLX2, TNC, ZNF804A, RND3, FAM107B, JADE2, RGS16, NEFM, TRAPPC8, NCAM2, CDKL5, IGFBP6, FAT1, ADAMTS2, NELL1, PLPP3, RBP1, SERPINE1, PGK1, MPPED2, HOXD11, ALK, CAMK2N1, RNF112, HOXC6, CBLN2, CHGA, GATA4, PLIN5, COL23A1, EVX2, OSBPL10, PTPRM, PLXNB1, ENPP2, SLC29A1, CREB3L2, NES, IFT22, CSRNP3, RPH3A, TSHZ3, APLNR, GNG11, SERTAD4, ALDH1L1, GMPPA, SLC12A7, PIK3AP1, SNAPC1, ABTB2, SYT9, TRAF3IP2, SAMD9L, PRKACA, PDE3A, MGLL, MNMIP1, CRABP2, BRINP2, ADAMTS17, PFKFB3, SCUBE1, ARMC9, SORBS2, CNKSR3, SLC30A3, RASSF3, SEMA5B, DONSON, MMP11, TRIM67, ZNF704, ABCA12, HMCN2, HAND2, GNG2, CAMK4, DBNDD1, GRIK4, MAP3K1, TPPP, KCTD7, JARID2, COL11A1, ZFHX4, MYOF, LPAR3, NAV1, HDAC9, CNTN6, ARHGAP36, ASAP1, CREM, PALS2, FGFR4, FOXC1, ABCA1, HRH3, SYTL2, PDE4B, SORD, CCDC68, MSX2, TMEM87B, PTEN, ISL1, LRFN2, SLC10A4, CHRNA7, ID4, DUOX1, RAB20, LAMA4, XYLT1, PTGER3, B4GALT6, CXCR4, POU2AF2, ASS1, AK4, ISYNA1, MFHAS1, BCOR, ADAMTS9, NTNG2, ST6GALNAC5, FBN1, HOXC8, ABCB1, SLIT2, SLC8A1, FAM43A, DSEL, ALDH1A3, LTBP3, VWA5B2, MAPK4, ARHGAP31, ZNF365, ZCCHC24, EIF4G2, ARHGEF3, PRICKLE1, MYC, DNAJB5, ADARB2, PLXNA2, NIPAL1, MARCHF11, DPYSL3, LRRC4, GUCY1A1, ITPR1, FZD7, PRKCA, CCL2, GRIA4, ARAP3, GBE1, SNAP91, NAP1L5, ATP8A1, GRID1, NTNG1, NOTCH2, CCSER1, FDFT1, NPPA, TMC6, KLHL17, LGALS3BP, DHRS2, ACTN2, PDZRN3, CNN2, SPAG4, COL22A1, SCD, TSPAN18, CITED1, PROX1, ARHGAP27, RETREG1, PLAT, KALRN, METRN, VANGL1, CRISPLD1, GXYLT1, EGLN3, HMGB2, SNCAIP, RORB, IGFBP3, PTPRD, COQ8A, EGFR, PLPPR4, CBLN4, FRAS1, ERICH3, LGI4, AGTR1, ADGRE5, HOXD4, GCSAML, RERG, LPIN1, KRT80, SH3BP4, CRLF1, DLG2, TFPI2, ACTG1, MAB21L1, CHST15, ERI1, HES1, ASCL1, PODXL, ICA1, CACNA2D2, CTSB, HSPA12A, FBLIM1, COLEC11, GNAS, LINGO2, KANSL3, ANKRD29, SPRY1, FNDC5, REG3G, ARSB, PLCXD3, GPR37, CACNA2D1, PFKFB4, RARB, PRR16, VSNL1, PCGF5, RASA4, SPRY2, KCTD12, RIMS3, HPCA, TNS3, CPPED1, TENM3, CREB5, CRYGC, INSM2, RGS2, FBXO8, IGSF1, CCBE1, CCND1, ZBTB7C, FAM162A, RTL1, MFSD6, FAM124A, RIMBP2, TOX2, SREBF1, ADGRL3, GATA3, CNR1, ZNF503, OTUD1, TLE1
Column: 13073_2017_407_MOESM3_ESM.xlsx-mycn-sy5y-se_single_24DMSO_vs_2-Table_S2_Genes_differentially_expressed_by_24h_RA_treatment_DE_comparison_with_SY5Y-MYCN_control_cells

Genes (651): FJX1, CRCP, AHNAK, PLPP3, SYTL2, TPPP, ARHGAP28, ZNF704, CREM, DLG2, KRT7, PIK3AP1, PLEKHA2, EFR3A, ASL, KCTD7, HOXC5, BCOR, OTUD1, ENC1, TFAP2B, PPM1L, SERTM1, IGFBP5, ARHGAP31, RARB, OSBPL10, GDF15, SLC12A7, ZDHHC11B, SORD, ABCD1, PCGF5, DISP3, DUSP5, TLE4, SSTR2, SLC35F3, FAM89A, COP1, SPRY1, GNG2, LRFN2, HPCA, MLLT3, HTR2B, IGSF1, HIF1A, NTNG2, COLEC11, FGFR4, SLIT2, HOXD8, FOXO3, CD9, TMEM215, ITGA1, NTNG1, ADAMTS1, TMEM26, CTSH, B4GALT6, DGKK, HIC1, PKM, FZD7, SAMD11, RASA4, NNAT, MDGA1, TLE3, HS6ST2, HSPA8, PFKFB4, TMEM100, CREB3L2, RIOK1, DLK1, LGI4, FGF14, SH3BP4, TRAPPC8, HSP90AA1, SCD, GRIP2, GRID1, PTGER3, CHGB, GNG11, RIMBP2, IGSF11, FOSL2, NOMO3, CCDC68, DOK4, PGK1, KANSL3, POU3F3, REG3G, ITPR1, TMEM87B, PEAR1, TNC, TUBB, ICA1, SKAP2, NEIL2, FAM222A, SCG2, ATP8A1, FBLIM1, NRP1, MT-ND5, SBDS, FLNB, ZNF804A, BCL7A, HOXC6, ECEL1, SHB, TCF7, CRISPLD1, PRICKLE1, VSTM2A, PTPRK, CYRIA, NEDD9, MINDY2, HOXC8, VIM, CHST11, COLQ, LRRN3, RAB20, ENO1, PLCXD3, DRGX, JUNB, PHOX2B, COL23A1, SERTAD4, WNT5B, ETS1, DAPL1, CHST15, GCSAML, SLC6A15, AK5, ABCC8, ADGRL3, NPY, ARSB, MYADM, PSD3, LDHA, MYC, PRKCH, FNDC5, FDFT1, EPAS1, KCTD12, BEGAIN, LRRC4, MGLL, DNAJB5, ASCL1, SLC30A4, FRMD4A, GLYATL2, ZNF365, AK4, PLAT, SNCAIP, DCC, TLN2, RETREG1, TBC1D30, GPR37, FDX1, BDKRB2, MAB21L1, IGFBP6, MFHAS1, LAMP5, PTPRU, RAMP1, NCOA3, SPRY2, GUCY1A1, MID1, BRSK2, MYBBP1A, CCNA1, PTPRG, SOX11, CDKN1B, CSRNP3, PROX1, CGN, EXOC6B, SLC6A17, ITGB5, GPC3, DKK2, SPAG4, HTR1E, NIPAL1, VWA5B2, VANGL1, LHFPL2, LRRN1, CNN2, NBL1, ASS1, ADCYAP1R1, TP53INP2, SRRM4, LMO4, MT-CO3, RIMS3, GPR22, SNAPC1, RND3, HES1, APLNR, KCNH1, FAT3, GNAS, PPARD, CACNA2D2, WSCD2, ATP6V0A2, KIZ, GRIN1, KBTBD11, BNIP3, NR1D2, FAM107B, RAI14, CREB5, ZFHX4, GBX2, GATA4, COL11A1, FAM124A, DUOX1, PRCP, SLITRK6, ZAR1, NOS1, HOXD3, XYLT1, RAB27B, CCL2, SKIL, NEBL, ISL1, RASL10B, GRIA4, JAKMIP1, GPR19, TRAF3IP2, PRSS12, GNG8, PTPRH, RBP1, VSNL1, EHBP1L1, CBLN4, ATP11A, SULF2, NPIPB3, CNTN4, EDEM1, SLC8A1, LGALS3BP, LGR5, NCAM2, RELN, IGFBP3, MPPED2, TOMM20, TFPI2, SPINK5, CYP26B1, IGSF21, PDK1, ERICH3, SCN9A, LONRF2, MMP15, UNC5D, HSP90AB1, TPST1, SGK1, RAB3IL1, CDHR1, NR4A3, ALK, FAM43A, VPS13D, TLX2, FAM162A, NAV1, RPH3A, EPHA10, DHRS2, CDK5R2, SLC7A2, P4HA1, ADARB2, ADAMTS14, ANKRD29, PPFIA4, SEMA5B, SH2B3, METRNL, CRLF1, RPS6KA2, PTGIR, CPPED1, KIT, GRM8, CDKN1C, LAMA3, CAMK4, F2R, ACTN2, SIX3, KLHL17, HOXD11, RGS16, SAMD9L, LEPR, MYO7A, TMSB4X, HOXD10, PLXNA4, DUSP7, ALDOA, CCN1, HAND2, THSD4, MAP3K21, RBFOX1, KCNQ2, ATP7A, ELMOD1, HOXD4, CNKSR3, PDZRN3, CMKLR1, CAMK2N1, PRR16, ABCA12, SCUBE1, SH3TC1, NCOR2, ALDH1L1, SPOCK1, EGR1, THSD7A, EGLN3, SDC2, COQ8A, DOC2B, RTL1, ARHGAP36, IGF1R, PCDH10, KCNMA1, SLC37A3, PPP1R3B, SOCS6, STMN2, SNAP91, PDZD2, TNR, NECAB2, GRIK4, EGFR, QPRT, PLIN5, DCAF4, KAT6B, FRMD6, PTPRM, AGRN, TOX2, EPHB3, GDF7, SLC10A4, AGTR1, FBXO8, ODC1, FBN1, KITLG, HOXD1, INSM2, KRT80, NAP1L5, CRABP2, COL22A1, RBP3, ZNF503, ARHGAP27, NAV2, BHLHE40, CCND1, DPP10, DONSON, DAND5, ASIC4, INHBA, TLE1, TSHZ3, SEMA3C, GPR35, MAP3K1, EGLN1, MNMIP1, RDH10, TSPAN18, CRACDL, PLPPR4, DQX1, DPYSL3, MCC, PLXNB1, DCX, CDKL5, PPFIBP1, HOXD9, CNTNAP4, HMCN2, COL26A1, BAALC, NSG2, ABCB1, ARMC9, SKIDA1, GDF10, FBXO32, GALNT6, CNTN6, SPATA13, PCSK6, NELL1, SEMA6D, TMIGD2, SEMA6A, SLC41A2, DBNDD1, CBFA2T2, MSX2, MYOF, HMGB2, TNFRSF21, PFKFB3, ALKBH8, EFNB2, RGS2, EML6, ENPP2, CPLX2, SYT9, CACNA2D1, SEZ6L, TENM3, ADAMTS9, MT-ND1, PTPRD, ABTB2, GALNT13, UNC5A, RAP2A, MFAP4, POU2AF2, NES, ANGPTL4, NTRK2, ID4, CPED1, NCOA7, CDH24, CITED1, ACTG1, GRIA2, RNF112, STAC, CNTN1, CCBE1, CD226, MEF2B, LMO1, CHRNA7, RERG, GLCCI1, PIK3CD, SREBF1, RET, DSEL, SIPA1, SMAD3, STUM, PPP1R1B, ARHGAP20, NEFM, RASSF3, TMEM132B, NPPA, SNAI2, SLC4A8, PRKCA, LINGO2, PDE3A, RIPOR3, PBX1, CTSB, TXK, UBE2QL1, IQCJ-SCHIP1, ISYNA1, ADD3, TMC6, JADE2, PRKACA, PLXNA2, RGS4, MAPK4, IGF2, RNPEP, EMILIN3, HEY1, TRIM67, TNFRSF19, GXYLT1, JARID2, TPI1, PLK2, CRYM, PEG10, KCNH6, PTEN, EYA1, AATF, PODXL, HSPA12A, CHRM2, HIVEP2, ARHGEF3, RARA, RORB, CXCR4, SERPINE1, ADAMTS2, DUSP16, PLD6, PAPPA2, HRH3, GATA3, AQP1, SYNJ2, LNPK, ERI1, MT-CO2, DYSF, SLC29A1, CNR1, PGM1, IGDCC4, ABCA1, CRYGC, FRAS1, CHGA, POU2AF3, ALDH1A3, MFSD6, GBE1, DACT3, CBLN2, TGM2, BOC, BZW2, SFMBT2, ZNG1F, ALDOC, H2BC9, TOX, DIO3, CYP26A1, DHRS3, BTG2, ADAMTS17, FOXC1, LINGO4, NFE2L3, CALM2, TNS3, TAGLN, SORBS2, SYT7, ZNF385D, EVX2, PDE4B, NCKAP5, MYLK2, TACC2, KALRN, ZBTB7C, EIF4G2, TBC1D4, PLEKHA6, ASAP1, NOTCH2, DUSP6, MID1IP1, IFT22, GCOM1, ARAP3, ANKRD18A, LPAR3, MMP11, LDLRAD4, ACTB, HDAC9, OSBPL8, SLC35D3, LPIN1, MAPK15, CCSER1, RGS8, GMPPA, PCDH1, ST6GALNAC5, DCAF16, LAMA4, BRINP2, CEP44, PI15, METRN, LTBP3, GPRC5A, FAT1, CNP, ZCCHC24, SLC30A3, ANK2, HNRNPDL, TFAP2E, VGF
Column: 13073_2017_407_MOESM3_ESM.xlsx-mycn-sy5y-se_single_24DMSO_vs_2-Unnamed_1

Genes (467): FERMT2, LINGO2, SDC2, ARHGAP28, OSBPL8, AQP1, RBMS3, DBH, C7, SORBS2, DUSP7, L1CAM, TKT, CDH11, HTR2B, GPR155, CGN, EMILIN3, RD3, JAKMIP1, MROH7, RETREG1, CNR1, EVX2, HOXC5, SYT9, TRIM36, BTG2, PTN, TRIB2, SRM, SLC44A5, TENM4, SLC7A5, NPY, SLITRK6, LEF1, ADAMTS2, SCG2, MYOF, RRP9, PPP1R1B, DPYD, ISOC1, SLIT3, CXCR4, RAMP1, MCF2L, BCL11A, NPY2R, PTPRR, PDZRN3, KLF7, SHOX2, NPTX2, NRTN, LGR5, UNC5C, C1QL1, VSTM2L, KIAA1614, DSEL, CCBE1, NTNG1, HOXD10, PAPPA2, MSX2, DUSP4, PSD3, CRB1, POU2AF2, GGTA1, SLC10A4, ARHGAP36, ITGAV, ID4, HOXD11, VSTM4, GPR19, GRM8, DUSP16, CDKN1C, SRRM4, DHRS3, RGS2, DLK1, GNG11, ISL1, OPRM1, HOXD4, MCC, ATP5MC1, VWA5B2, GPI, ADCYAP1R1, MDGA1, NAV2, MID1IP1, SCUBE1, TMC6, ARHGEF3, NDUFAF2, DDC, HOXD3, LIMCH1, COL1A2, PLAT, PCDH1, LAMP5, ABCA12, LAMA4, CBLN2, TNR, IRS2, LAMA3, PLEKHA6, FAM222A, CYRIA, ASIC4, SLC7A2, GBX2, ITGA9, SLC35F3, RET, PCGF1, NEUROG2, PALS2, ASCL1, TLE3, SPAG6, ERICH3, RGS16, JADE2, JUP, CNN2, ZDHHC2, NPM1, CNTNAP2, ITGB5, HS6ST2, SNAI1, ANK2, SEMA5B, TOX, TRIB1, PTEN, CBLN4, NRP1, LPIN1, MAP1B, TLX2, NEIL2, ASS1, RGS5, SEZ6L, TCF4, PHGDH, ADGRL2, BNIP3, ALDH1A3, CALB1, EFR3A, HOXD8, FAT3, HAND2, RGS13, CACNA2D1, PDE3A, LPCAT2, INSM2, EPB41L5, COX5A, KAT2B, ENC1, NOS2, PES1, FGF1, CHRNA3, DKK1, TMEM229A, AMOT, PPP1R3B, KAT2A, DIO3, RHPN1, SPOCK1, SSTR2, MFAP4, HSPE1, PDE4B, MPPED2, STARD4, KCNK3, HOXD13, RPS6KA2, KITLG, TLN2, SEMA6A, CEP44, KCNQ5, CXCL12, CCDC68, TFPI2, PEG10, MAB21L1, SLC16A1, SLC6A2, RIPOR3, ALDOA, MTHFD2, HIC1, ACTL8, NME1, CYP26A1, CTSH, LDHA, PLD5, GNAS, TENM3, AGRN, GPR37, NEFM, MMP2, SLC66A3, ALCAM, HOXD1, LMO4, TXNRD1, SORCS1, IGSF1, TLE4, ABCA1, SCARB2, SLC6A17, CTSA, HOXC8, DDN, ENO1, SEMA6C, ADAM29, ACE, FTL, LINGO4, XPR1, NOTCH2, IGF2, TM7SF2, TEX15, THSD7A, TIMP2, TGM2, DKK2, FAR2, PDGFRA, POU2AF3, NEU4, PRKCH, DKK3, SIPA1L2, NEDD9, PRDX4, FAT1, H1-0, FRMD3, IQSEC3, GCH1, WSCD2, IGFBP6, SNAP91, G0S2, SLC12A7, FGF14, PLCXD3, BRSK2, PRKCA, ABTB2, ZNF704, ALK, VIP, PRMT2IP, SSH2, CD226, DRGX, CBFA2T3, CAMK4, RIMS3, CCDC80, HSPA12B, NR4A3, IGFBP3, NTRK2, TSPAN8, SERINC2, TIMP3, ITGA1, KALRN, ECE2, DLG2, MAP3K1, LRRC4, FKBP4, SOX4, UNC5D, PSD2, SPRY1, CYP26B1, PTPRO, SCN9A, PRR16, TPM1, DCX, INPP5J, PTPRU, RELN, CCN1, MAB21L2, SLIT2, PPARGC1B, NUCLEOLIN, PODXL, ELMOD1, SLC6A15, CD9, SLC18A1, RARB, CAMKV, ITPR1, ZBTB7C, NSG2, CELF4, DCC, ALDH18A1, BAALC, HOXD9, METRN, ALKBH8, NRCAM, SAMD4A, ADISSP, KCNK1, HES1, EML6, IGFBP5, NRBP2, HSPA8, JPH1, RNPEP, DAPL1, TNC, PLCD4, ADAMTS1, PLXNA4, WNT5B, OTUD1, KCNH1, CPED1, CNTN1, TMEM215, FOXC1, GALNT14, RTL5, PLPP3, CRABP2, CHRNA7, TFAP2B, UBE2QL1, DOK4, VIM, ELAVL4, STMN2, BHLHE40, LRRC75A, MYC, FRMD4A, CNTN6, REXO2, SMAD3, ETS1, ISLR2, TMEM97, SOX11, RALGPS1, ICA1, PAPLN, PTPRH, PDZD2, XPNPEP2, GPR35, RPH3A, AGTR1, CCDC33, CORO6, SKAP2, PRICKLE1, SLC8A3, FAM162A, HDAC9, RTL1, ATP1B1, PTPRM, GNG8, FAM124A, ERI1, TRAP1, ANXA2, CBFA2T2, CHGB, CDH2, HSPA6, RUFY3, ENPP2, SEMA3C, GATA3, LCP1, NEBL, GRID1, CTSB, METRNL, ADAM12, CHST15, SPATA13, REG3G, AIF1L, KCNQ2, KCNH8, EGFR, DQX1, GREM2, TAF4B, BEGAIN, LHFPL2, MFSD6, PHOX2B, HTR1E, MARCHF11, SNX7, ABCB1, TMEM100, RNF112, CMKLR1, GMPPA, NECAB2, RIMBP2, MMP11, GAREM1, CHRNB4, MAP3K6, RORB, NCOR2, GALNT13, GTF3A, MAPT, MYCN, PMEL, CUBN, NCAM2, RBP1, SNCAIP, KRT80, SH3BGRL2, CHRM2, FBN1, TPI1, COL23A1, BMAL1, SEPTIN6, HK2
Column: 13073_2017_407_MOESM4_ESM.xlsx-mycn-sy5y-se_single_24DMSO_vs_2-Table_S3_Genes_differentially_expressed_by_24h_RA_and_48h_Dox_co-treatment_DE_comparison_with_SY5Y-MYCN_control_cells

Genes (472): PPARGC1B, MFAP4, ASCL1, RRP9, TLX2, NRTN, PTPRH, SKAP2, PAPLN, PHOX2B, SNAP91, KRT80, ALDOA, LINGO4, NOS2, BTG2, SYNE3, PTPRO, ATP5MC1, ANXA2, TAF4B, SOX11, HOXC8, PLEKHA6, ADAMTS2, RBP1, KAT2A, DIO3, IGF2, REXO2, FAM124A, ZNF704, GNAS, PDZD2, ADAM29, MTHFD2, GBX2, CEP44, BRSK2, NEDD9, PLD5, VWA5B2, PCGF1, RELN, FAM162A, PPP1R3B, PRKCA, SH3BGRL2, MYOF, SLIT3, CYP26B1, LPCAT2, XPNPEP2, ACE, IQSEC3, FKBP4, LPIN1, NDUFAF2, SLC7A2, DPYD, ATP1B1, HOXD11, GALNT13, ADGRL2, ASS1, BAALC, CORO6, MAB21L2, CTSB, DAPL1, GPI, PEG10, OTUD1, SEMA3C, HOXD9, CD9, MAB21L1, ALDH18A1, TMEM97, RALGPS1, TRIB2, BCL11A, CNTNAP2, SLC6A15, INPP5J, RARB, CBFA2T2, NRP1, PLPP3, SLC35F3, POU2AF3, TFPI2, SRM, MFSD6, KCNQ2, PDE3A, ADISSP, ASIC4, HTR1E, POU2AF2, CBLN2, MMP2, NME1, ITGB5, CHRNA7, MICAL2, GGTA1, SLITRK6, EPB41L5, MROH7, ELMOD1, PTPRU, CYRIA, LEF1, RHPN1, IGFBP6, DBH, ABCA1, ALDH1A3, COL23A1, METRN, ERICH3, PTN, ERI1, SCUBE1, JPH1, NUCLEOLIN, G0S2, ITGA9, TMEM229A, MMP11, RRM2, DRGX, FOXC1, DLG2, SPAG6, ISLR2, ALK, TPI1, JAKMIP1, CDKN1C, SEZ6L, IRS2, UBE2QL1, FAT3, CHRM2, CBLN4, LINGO2, HSPE1, RET, GPR155, TGM2, SLIT2, TOX, RPS6KA2, DSEL, NPY2R, ITGA1, SLC12A7, HOXD3, CNTN6, COL1A2, KALRN, SLC16A1, SLC8A3, SPRY1, NAV2, CUBN, TMC6, CAMKV, PLCXD3, CCDC68, ABCA12, SORBS2, VIP, RPH3A, BEGAIN, NR4A3, SERINC2, ENC1, GTF3A, CTSA, IGSF1, DOK4, GPR19, C1QL1, MSX2, MYC, ARHGEF3, CALB1, H1-0, TRIB1, ALKBH8, ZDHHC2, DKK1, EMILIN3, SSTR2, HOXD8, PAPPA2, IGFBP3, KCNH8, HSPA6, PRKCH, NOTCH2, CD226, MPPED2, MAP3K1, DKK2, TLN2, HDAC9, SEMA5B, WNT5B, FAT1, RBMS3, HTR2B, C7, ECE2, HAND2, NTRK2, ADAM12, SYT9, TXNRD1, TIMP2, EML6, ARHGAP36, TENM4, MT-CO1, VIM, UNC5C, HSPA8, ISOC1, MDGA1, PTEN, SORCS1, HK2, SNCAIP, FTL, IGFBP5, AGTR1, DUSP7, MCC, DKK3, SOX4, LRRC4, RGS2, JADE2, GREM2, PTPRM, SPATA13, PSD3, RIMBP2, NEUROG2, TKT, ADAMTS1, CCN1, SCARB2, UNC5D, AGRN, NCOR2, FGF14, CCDC80, CACNA2D1, ISL1, TFAP2B, NTNG1, CNTN1, HS6ST2, RASL10B, SCN9A, VSTM2L, ETS1, GALNT14, ADCYAP1R1, LGR5, ENO1, SLC66A3, FRMD3, KCNQ5, RTL1, SEMA6C, ABCB1, MID1IP1, MAP3K6, SPOCK1, DQX1, CXCL12, HOXD4, DOC2B, LAMP5, CELF4, RETREG1, RNPEP, LRRC75A, HSPA12B, RD3, PSD2, EVX2, HOXD10, BHLHE40, GCH1, SDC2, THSD7A, CHRNB4, CDH11, SHOX2, DDC, TLE3, NRBP2, KLF7, SCG2, HIC1, METRNL, FERMT2, CRABP2, LIMCH1, BNIP3, MCF2L, SIPA1L2, CHGB, DLK1, PODXL, CNN2, MAPT, NEFM, MYCN, ITGAV, OSBPL8, SRRM4, TNR, SLC6A2, NCAM2, SAMD4A, SLC18A1, FGF1, ACTL8, RTL5, XPR1, CCBE1, SNX7, ELAVL4, CAMK4, TENM3, ANK2, PPP1R1B, FBN1, REG3G, NEU4, NSG2, FRMD4A, DDN, HOXD1, EFR3A, RGS13, CTSH, PES1, TSPAN8, GPR35, RORB, GRM8, DUSP4, ICA1, PCDH1, CNR1, CHRNA3, SMAD3, NEIL2, STARD4, SNAI1, GATA3, NPTX2, CMKLR1, DCC, ABTB2, SSH2, WSCD2, NEBL, JUP, PLAT, DCX, CDH2, SLC6A17, PTPRR, LHFPL2, BMAL1, DHRS3, GNG8, PRR16, FAR2, LAMA3, PLCD4, DACH1, SLC10A4, PRDX4, TEX15, SLC44A5, HES1, CYP26A1, PLXNA4, PHGDH, FAM222A, RGS16, RAMP1, PRMT2IP, PDZRN3, CHST15, NPY, NECAB2, PRICKLE1, PDGFRA, ALCAM, CRB1, ZBTB7C, AQP1, LMO4, HOXC5, RIMS3, HOXD13, AIF1L, RGS5, EGFR, RIPOR3, TRIM36, RUFY3, TM7SF2, KIAA1614, ITPR1, TMEM215, NPM1, GDF10, NRCAM, ENPP2, CXCR4, CPED1, ID4, KAT2B, MAP1B, CCDC33, CGN, TNC, LAMA4, TPM1, TCF4, CBFA2T3, OPRM1, SEMA6A, DUSP16, KITLG, GPR37, GNG11, AMOT, VSTM4, PMEL, INSM2, ARHGAP28, TMEM100, KCNK3, LDHA, GMPPA, GRID1, TLE4, KCNK1, TRAP1, LCP1, SLC7A5, GAREM1, L1CAM, PDE4B, STMN2, COX5A, RNF112, TIMP3, KCNH1
Column: 13073_2017_407_MOESM4_ESM.xlsx-mycn-sy5y-se_single_24DMSO_vs_2-Unnamed_1

Genes (778): JPH1, OGA, KLF15, BOD1, RASSF8, DKK2, DNAJB14, ZNF804A, GATB, MTHFD2, ISLR2, H1-0, GNG11, POLR2F, HYOU1, CLEC2D, HS3ST2, NME1, OPTN, INSRR, MANF, OPRM1, PRMT5, HSPA6, DUSP6, RIMBP2, KCND1, GTF3A, TAGLN, LMO3, FBL, NPIPA1, REXO2, RIMS3, NPHP3, RPS6KA2, PPARGC1B, FAM167A, GAREM1, STMN2, SSH2, GDI1, ACACB, RASA4, GALNT16, PGPEP1, PRSS12, NACAD, KLF10, ELN, GABBR1, SGSM3, SLIT3, ARMCX3, TTLL7, NPM3, SAMD4A, RAB6B, CCSER2, ADAM12, ZSCAN30, SLC7A5, NPY, FRMD4B, RUSC1, ACSS2, UBE2H, ACVRL1, NUCLEOLIN, ECE2, ALCAM, RPL38, SLC7A2, PRDX4, EML6, FCHSD1, SH3PXD2A, BIRC5, ST3GAL6, CLDN9, LPCAT2, RASGRP2, DCTPP1, LAMA5, LAMP5, VARS1, CACNA1B, POP1, KCNH6, NAPB, PIMREG, SDHB, ITGA1, EHBP1L1, IQGAP1, SLC44A5, PAK1IP1, DKK3, PDZD2, CD320, NEDD9, ILF2, ENO1, WSB1, PSMB2, FBXO2, CHST11, PRDX6, POLR2H, SLC44A2, PTDSS1, GGTA1, INHBA, IQCN, MCM2, FNDC4, KCNK3, SLC6A15, NYNRIN, SERINC1, PPIH, FRRS1L, MAN1A2, MYL6, CHRM1, MRPS15, SCN9A, CASD1, XPR1, SYT11, RTN1, C7, SMAD3, TUBB2A, TIMP2, RNF213, MGP, JUP, THSD4, ZNF385D, PDE7B, PNP, YJEFN3, SFMBT2, PPP1R13B, BEGAIN, NABP2, PUS1, MPPED2, RAB3B, AK2, NYAP1, CRELD1, GSK3B, ATP7A, GNG8, UTP20, LIG3, STRA6, HERC5, TBC1D4, RRAGD, CCDC33, SMARCC1, PPP1R16B, MVP, PRKCA, CREB3L2, RCN1, TPM1, DLG4, YBX1, PCDHB9, SEZ6L2, CCDC184, TOX2, ENO3, KALRN, CHRNB4, ANK2, ABTB3, TMX4, HNRNPA2B1, CCT6A, GLDC, BICD1, MCCC2, TAP1, COQ3, LRRK2, PLCD1, DDAH2, VSNL1, TCF4, EBNA1BP2, DNAAF5, NRBP2, APLP1, DRP2, AHNAK, SHC2, TRPM4, ZNF365, ELAPOR2, RD3, ISLR, PTPN21, SF3A3, TBC1D30, HNRNPM, CDH24, DBH, ADD3, EGR1, ACE, EIF2B3, NKAIN1, PUM3, TDRKH, SEMA3C, SNRPF, LTK, BRINP2, RTL5, MRC2, MIEF2, DPH5, PPP1R3B, KCTD12, LRRC8C, PRDX1, ASIC1, SHISA4, JMJD7-PLA2G4B, BID, PPFIA4, NCAM1, NCR3LG1, NUMB, DPYSL3, LUM, SLC16A1, MMP2, GULP1, RUFY2, DCAF4, MAP1B, NAV2, SERINC2, SSBP1, TXN, TSPAN18, PLCH2, CAMKV, NOP14, PFDN2, PLEKHA2, C1QL1, SYNPO2, NRP2, AZIN1, VWA5B2, PAPLN, TIMP3, ADISSP, CACNG8, MIX23, CHRM3, PLD6, CTPS1, CBFA2T2, PCDH1, MTHFD1, SLC6A2, NIPA1, DLK1, RIT1, MDH2, ABCE1, MTCH2, CELF4, KLF7, RRAS, PTPRN, POLR3G, URGCP, KAT2A, ADAMTS7, CLP1, SCN3B, LMO4, LPAR3, LSG1, APLP2, ATP1B1, TM7SF2, SPTAN1, GNL2, WDR77, PCDH17, PPIF, C15orf61, KCNK1, UQCRH, BCL11A, NDUFAF2, ASL, KCTD7, ITGA9, CCNL1, ECSIT, PSD2, ALDOC, RRP1B, CAD, SLC12A4, BMPR2, FJX1, CD9, FBN1, EIF4A3, MYCN, WDR12, RUVBL1, CDH2, PSMA5, CREB5, NR2F2, LDHA, BACH2, OBSCN, GEMIN5, RRP9, DSEL, LRP10, PSMG1, JAK1, MCM7, LIMCH1, SEMA6C, NSG2, PEBP1, UCK2, PLXNA2, PPA1, SPRY4, TBL1X, MAGED2, PAPPA, HS6ST1, COX7B, CMKLR1, RAP1GAP2, CTSC, MMP24OS, F2R, DOP1B, CYP26A1, LAMB2, BNIP3L, GPR153, LTBP2, BZW2, DKK1, CD46, CACNA2D2, C1QBP, PLXNA3, LAMA1, ORAI3, JAM2, TEX15, MIB1, ARHGAP36, KIFC2, ABCC4, SOX4, ALDH18A1, EEIG2, GNG7, GAB2, CPSF3, VEGFA, TMEM234, PRKAR1A, CANX, ZBTB7C, SECISBP2L, SERBP1, CLIP2, LAS1L, EDEM1, SF3A1, IGSF8, LRRN3, ANGPTL4, FKBP4, ABTB1, ADAMTS1, TXNRD1, XPO4, GNPDA1, SLC39A8, CAPN1, FOXI3, CCT3, MAPT, TTLL3, KIAA0825, POLE3, SEMA6D, LGR5, NDUFB9, TNFRSF12A, COX14, RIDA, CMSS1, PPP1R15A, PARK7, SEMA5B, MRPL15, CBLN2, MAPK11, ANO6, CELF3, NUP188, PRPS1, PLK1, ENO2, TCAF1, NEFH, LOX, DCLK2, KIF21A, IMP4, FZD7, MYC, PHGDH, ATP8B3, HNRNPAB, DKC1, STAT2, B3GNT2, SESN3, GDF15, MINDY2, PLCD4, SLC22A17, PTMA, UQCRQ, SLC2A10, CDKN2D, ABCD2, PRMT1, SEL1L, PES1, ALKBH8, NAE1, TRIB1, PTH2R, IARS1, ODC1, JRKL, CYB561, RFTN1, TFPI2, BAZ1A, RAPH1, CHGB, HERPUD1, MITF, AMMECR1, PEG10, WDR47, SFXN4, NLGN3, SENP7, PRICKLE1, NME1-NME2, NECTIN1, CHST15, PHF1, RGS5, SLC25A29, ATP5F1B, ELAVL4, SEPTIN6, FGFRL1, SGK1, IDS, ANXA2, STARD4, ABLIM1, NOMO3, HSP90B1, PJA2, APOBEC3F, NRCAM, CCT8, TTC9, CCN1, HSPD1, GOT2, NOP16, RANBP1, HSPA5, DYRK1A, B3GALT2, C18orf32, BLK, PFAS, NPM1, RBM5, CALB1, TKT, CLSTN3, ZNF792, DDC, ASCL1, NDUFS5, SLC27A2, SYT9, TSPAN13, LYPD6B, CORO6, LRRN1, RPS27L, MAP3K1, ASTN1, MRPL11, POU3F2, TGM2, RABEPK, TPST1, PRRT4, DRGX, SPTBN1, L3MBTL1, COL6A1, TOP6BL, GNL3, CADM1, LINGO2, KNSTRN, CERS5, DDN, NR4A3, ADK, PLXNA4, STK26, COL6A2, HSPA9, UNC80, TOMM7, HS6ST2, AKT3, EIF4EBP1, TP53INP1, DIO3, OAS1, SRM, ECEL1, SCFD2, PGGHG, SORCS1, LHFPL2, IL6ST, CACNG4, SHC1, RAN, IL17RD, GOLGB1, SPOCK2, TMEM87B, OTULINL, GRB14, COQ8A, SLC5A6, LDHB, TFRC, MRPL3, SNRPC, MRAP2, UHMK1, EBPL, GPR37, ALDH1A3, CPT1A, ALK, HPCAL1, FBXO8, ACHE, NGFR, CNBP, NDUFB10, PMEL, PACS1, PLEKHG5, HIF3A, TENM4, HSPE1, SLITRK6, RGS10, ACADVL, MARCHF4, GRIA4, CCNG2, PRDM8, ARMC6, GPR155, FSTL1, PLEKHA6, RFLNB, EPS15, ZBTB22, HMGA1, ABHD2, FARSB, PLXNB3, SLC8A3, ZNF83, PLIN2, COLQ, NTRK2, TMOD1, HID1, LMNA, RHOB, PCBP3, LGALS1, NHP2, MRPS23, PA2G4, TIMM10, ADAMTS9, HGSNAT, RAI14, MRPS34, COL5A1, PLCD3, DAG1, COX5A, EFNB2, KIAA1217, GALT, AEN, CHRNA3, UNC13D, NTRK1, FAM216A, PLCXD3, WDR43, EIF5A, ZDHHC2, PAICS, TMEM97, EFR3A, SKIL, SEZ6L, FABP5, PHB1, ABCF2, L1CAM, GRM7, IGF2, SV2C, PCLO, TFAP2B, IQGAP3, NAP1L5, CRABP2, PHLDA1, ZDHHC21, COXFA4, PTN, SNRPD2, S100A10, HNRNPC, ATP5MC1, SGCB, LEF1, CYRIA, CNRIP1, MSX1, CALCOCO1, TNFRSF25, KCNH8, ID4, EML4, PUS7, EPOR, STON1, FAT1, ADCY6, ATP5MC3, FTL, GAREM2, DST, UBE2QL1, HSP90AB1, SETX, TLE6, DPH2, SYCP2, SLIRP, CCND1, GSR, NDUFS6, GRIPAP1, KATNAL1, GPR137C, CDK5R2, ATP6AP1, SPATA20, GCH1, LOXL2, DNAJC12, SLC18A1, RUNX1T1, GNG2, IFI27L2, SDCBP, RTL1, ATRNL1, FOS, PLK2, RAB29, VIM, XYLT1, MRPL47, HNRNPL, SYT5, BAALC, MTHFD1L, CSE1L, CCDC122, LSM2, IRS2, CDH11, RET, TMEM229A, EPB41L5, AHCY, ACAP2, IGSF3, CENPV, DUSP23, ISOC1, CLIP3, EFCAB5, ABCA12, UNC5C, TRIM36, KDM1A, ACTL8, AP1G2, FICD, ITGB1, RUFY3, NTNG2, RRP12, SYP, FRAT2, RALGPS1, RSL1D1, VSTM4, CPNE2, MRTO4, NUDT17, AURKA, LRPPRC, REEP3, TRAP1, DDX39A, SGSM1, VGF, APEX1, SCG2
Column: 13073_2017_407_MOESM5_ESM.xlsx-mycn-sy5y-se_single_24DMSO_vs_4-Table_S4_Genes_differentially_expressed_by_48h_Dox_MYCN_overexpression_treatment_DE_comparison_with_SY5Y-MYCN_control_cells

Paper: PMC5303304 (part 1 of 2)
